Paper: PMC9489211
Gene lists read by software from the paper's tables and supplementary files (Rummagene). Names were converted to human gene symbols, whatever the organism studied; row order is not kept.

Column: elife-69061-supp1.docx-0-Gene_symbol
Caption: These three amino acids are highly conserved in the ECDs of multiple aGPCR CTFs (**Supplementary file 1**)  Alignment of the human aGPCR tethered agonist and ECL2 sequences.Conserved residues mentioned in the text are highlighted in red and bold. Asterisks indicate aGPCRs for which GPS cleavage has not been shown to date
Genes (21): ADGRB1, ADGRB2, ADGRB3, ADGRD1, ADGRE2, ADGRE3, ADGRE5, ADGRF1, ADGRF3, ADGRF5, ADGRG1, ADGRG2, ADGRG3, ADGRG4, ADGRG6, ADGRL1, ADGRL2, ADGRL3, ADGRL4, ADGRV1, CELSR2
